Paper: PMC11700124
Gene lists read by software from the paper's tables and supplementary files (Rummagene). Names were converted to human gene symbols, whatever the organism studied; row order is not kept.

Column: 41467_2024_55469_MOESM3_ESM.xlsx-primary_screen_phosphatases-Phosphatase
Genes (71): ACP1, ACP3, CDC25A, CDC25C, CDKN3, CTDSP2, CYCS, DUSP10, DUSP11, DUSP14, DUSP15, DUSP16, DUSP19, DUSP22, DUSP23, DUSP26, DUSP3, DUSP4, DUSP6, DUSP7, HACD1, ILKAP, MDP1, MTMR4, MTMR8, PDP2, PHPT1, PPEF1, PPM1A, PPM1B, PPM1F, PPM1G, PPM1K, PPM1M, PPM1N, PPP1CA, PPP1CB, PPP1CC, PPP1R3C, PPP2CB, PPP2R1A, PPP2R2A, PPP2R2B, PPP2R2C, PPP2R2D, PPP2R3B, PPP2R5C, PPP3CA, PPP3CC, PPP3R1, PPP4C, PPP5C, PPP6C, PTP4A3, PTPN1, PTPN18, PTPN2, PTPN20, PTPN23, PTPN5, PTPN6, PTPN7, PTPN9, PTPRA, PTPRE, PTPRF, PTPRN, RNGTT, SSH2, SSH3, TNS3

Column: 41467_2024_55469_MOESM3_ESM.xlsx-secondary_screen_phosphatases-Phosphatase
Genes (6): CTDSP2, DUSP11, PPP1CA, PPP1CC, PPP2CA, TNS3

Column: 41467_2024_55469_MOESM4_ESM.xlsx-Proteomics-Gene_names
Genes (779): ABCE1, ABCF1, ABCF2, ACIN1, ACTG1, ADISSP, AGGF1, AHCY, AHCYL1, AIMP2, AK2, ALDOA, ALYREF, ANAPC1, ANAPC4, ANAPC5, ANAPC7, ANP32A, ANP32B, ANP32E, ANXA5, AP3D1, AP3S1, APEX1, AQR, ARGLU1, ARK2N, ARL6IP4, ASH2L, ATP1A2, ATP5F1A, ATP5F1B, ATP5F1C, ATP5F1D, ATP5PF, ATP5PO, ATXN2L, BCAS2, BCLAF1, BCR, BIRC6, BOD1L1, BOLA2, BTF3, BTF3L4, BUB3, BUD23, BUD31, BYSL, C19orf53, C1QBP, C1orf35, C2CD5, CA2, CACTIN, CACYBP, CAD, CALM1, CALR, CANX, CAPRIN1, CAPZA1, CAPZB, CARMIL1, CASC3, CCDC124, CCDC50, CCDC6, CCNL1, CCT2, CCT3, CCT4, CCT5, CCT8, CD2BP2, CDC16, CDC20, CDC23, CDC27, CDC37, CDC40, CDC5L, CDC73, CDK11A, CDK9, CFAP20, CFL1, CGGBP1, CHD1, CHERP, CHMP4B, CHTOP, CKAP4, CKAP5, CKB, CLASRP, CLK2, CLK3, CLTA, CNN3, COX4I1, COX5A, COX5B, CPSF1, CPSF2, CPSF3, CPSF6, CPSF7, CRIPT, CRKL, CRNKL1, CSNK1A1L, CSNK1D, CSNK2A2, CSNK2A3, CSNK2B, CSRP2, CTPS1, CTR9, CTTN, CUTA, CWC15, CWC22, CWF19L2, CXXC1, DAP3, DARS1, DCAF1, DCD, DCTN2, DDA1, DDB1, DDX1, DDX17, DDX20, DDX21, DDX23, DDX39A, DDX3Y, DDX41, DDX46, DDX5, DDX50, DDX6, DHX15, DHX30, DHX36, DHX8, DHX9, DKC1, DNAJA1, DNAJA2, DNAJA3, DNAJC10, DNAJC8, DPM1, DPY30, DRG1, DSP, DUT, DYNLL1, DYNLRB2, DYRK3, EEF1B2, EEF1D, EEF1G, EEF2, EFTUD2, EIF1, EIF1AY, EIF2AK2, EIF2S2, EIF2S3B, EIF3A, EIF3B, EIF3G, EIF3H, EIF3I, EIF4A2, EIF4A3, EIF4B, EIF4G1, EIF4H, EIF5A2, EIF5B, EIF6, ELAVL1, ELOF1, EMD, ENO1, ENSA, ENTR1, EPM2A, EPRS1, ERCC3, ERH, ERP29, FAM120A, FAM133B, FAM32A, FAM76B, FARSA, FASN, FAU, FEN1, FIP1L1, FKBP1A, FKBP3, FKBP4, FKBP5, FMR1, FN3KRP, FRG1, FUBP1, FUS, FXR1, FXR2, G3BP1, G3BP2, GANAB, GAPDH, GART, GEMIN4, GLO1, GMPS, GOLGA2, GPALPP1, GPATCH4, GPATCH8, GRPEL1, GRWD1, GSR, GSTP1, GTF2I, GYG1, GYS1, H1-10, H1-2, H2AJ, H4C1, HADHA, HADHB, HDAC6, HDDC2, HDGFL2, HINT1, HMGA1, HMGB2, HMGB3, HMGN1, HNRNPA0, HNRNPA1L2, HNRNPA2B1, HNRNPA3, HNRNPAB, HNRNPC, HNRNPD, HNRNPF, HNRNPH1, HNRNPK, HNRNPL, HNRNPM, HNRNPR, HNRNPU, HNRNPUL1, HSD17B4, HSP90AA1, HSP90AB1, HSP90B1, HSPA1A, HSPA4, HSPA5, HSPA8, HSPA9, HSPB1, HSPD1, HSPE1, HSPH1, HTATSF1, HUWE1, IARS1, IGF2BP1, IGF2BP3, IK, ILF2, ILF3, IMPDH2, ING4, IPO7, IRF1, IRS4, ISY1, IWS1, JADE3, JPT1, JPT2, KAT7, KCMF1, KHDRBS1, KHSRP, KIF2A, KPNA1, KPNA2, KPNA6, KRT1, LANCL1, LARP1, LARP4, LARP4B, LARP7, LDHA, LDHB, LEO1, LGALS7, LRRC59, LSM14A, LSM4, LTV1, LUC7L, LUC7L2, LUC7L3, MAGED2, MAGOHB, MAP4, MARCKS, MARCKSL1, MATR3, MAZ, MCM3, MCM5, MDH2, MEAF6, MEPCE, MFAP1, MIF, MORF4L2, MOV10, MPG, MRPS10, MRPS14, MRPS15, MRPS17, MRPS18B, MRPS22, MRPS23, MRPS27, MRPS31, MRPS34, MRPS35, MRPS5, MRPS7, MRPS9, MTHFD1, MTHFD1L, MTREX, MTRFR, MYBBP1A, MYH9, MYL12B, MYL6B, NACA, NAP1L4, NASP, NAXE, NCBP1, NCBP2, NCBP3, NDUFA5, NDUFS3, NHERF1, NKAP, NKTR, NME2, NOLC1, NONO, NOSIP, NPM1, NUCLEOLIN, NUDC, NUDT21, NUDT5, NUTF2, P4HB, PA2G4, PABPC1, PABPC4, PABPN1, PACSIN2, PAF1, PAICS, PARK7, PARP1, PCBP1, PCBP2, PCMT1, PDAP1, PDCD2L, PDCD5, PDIA3, PDIA4, PDIA6, PDLIM1, PEBP1, PEF1, PELO, PFDN2, PFDN4, PGAM4, PGAM5, PGK1, PGRMC1, PHB1, PHB2, PHF5A, PHF6, PHGDH, PHRF1, PIN1, PKM, PLRG1, PLS3, PNN, POLDIP3, POLR1A, POLR2H, PPA1, PPIA, PPIB, PPIE, PPIF, PPIG, PPIL1, PPIL4, PPM1G, PPP1CA, PPP1CB, PPP1CC, PPP1R10, PPP1R11, PPP1R2B, PPP1R7, PPP1R8, PPP2R1A, PRDX1, PRDX2, PRDX3, PRDX4, PRDX5, PRDX6, PRKAA2, PRKCSH, PRKD3, PRKDC, PRKRA, PRMT1, PRP4K, PRPF19, PRPF3, PRPF31, PRPF38A, PRPF38B, PRPF4, PRPF40A, PRPF6, PRPF8, PRPS1L1, PRRC2A, PRRC2C, PSMA1, PSMA2, PSMA4, PSMA5, PSMA6, PSMA8, PSMB5, PSMB6, PTBP1, PTCD3, PTGES3, PTMA, PUF60, PURA, PYCR1, PYCR2, RAB11B, RACK1, RAN, RANBP1, RAP1B, RARS1, RBBP4, RBBP5, RBBP6, RBM14, RBM15, RBM17, RBM25, RBM39, RBM42, RBM8A, RBMX2, RBMXL1, RCC2, RCN2, RNPS1, RP9, RPL10A, RPL10L, RPL11, RPL12, RPL13, RPL13A, RPL14, RPL15, RPL17, RPL18, RPL18A, RPL19, RPL21, RPL22, RPL22L1, RPL23, RPL23A, RPL24, RPL26L1, RPL27, RPL27A, RPL28, RPL29, RPL3, RPL30, RPL31, RPL32, RPL34, RPL35, RPL35A, RPL36, RPL36A, RPL37A, RPL38, RPL39, RPL4, RPL5, RPL6, RPL7, RPL7A, RPL8, RPL9, RPLP1, RPLP2, RPS10, RPS11, RPS12, RPS13, RPS14, RPS15, RPS15A, RPS16, RPS17, RPS18, RPS19, RPS2, RPS20, RPS23, RPS24, RPS25, RPS27, RPS27A, RPS28, RPS29, RPS3, RPS3A, RPS4X, RPS5, RPS6, RPS7, RPS8, RPS9, RPSA, RRP12, RRP1B, RSBN1, RSBN1L, RTCB, RTRAF, RUVBL1, RUVBL2, S100A9, SAFB2, SAP18, SAP30BP, SARNP, SART1, SART3, SBSN, SCAF4, SDHA, SEC13, SEC16A, SEC23A, SEC23B, SEC24A, SEC24B, SENP2, SERBP1, SERF2, SETD1B, SETSIP, SF1, SF3A1, SF3A2, SF3A3, SF3B1, SF3B2, SF3B3, SF3B4, SF3B5, SF3B6, SFPQ, SIAH1, SIAH2, SIRT1, SIRT5, SKIC8, SKP1, SLC25A13, SLC25A3, SLC25A5, SLC25A6, SLC4A1AP, SLIT2, SMG6, SMN1, SMU1, SNCA, SND1, SNIP1, SNRNP200, SNRNP27, SNRNP40, SNRNP70, SNRPA1, SNRPB, SNRPB2, SNRPD1, SNRPD2, SNRPD3, SNRPE, SNU13, SNW1, SOD1, SON, SREK1IP1, SRP14, SRP9, SRPK1, SRPK2, SRRM1, SRRM2, SRRT, SRSF1, SRSF10, SRSF11, SRSF2, SRSF3, SRSF4, SRSF5, SRSF6, SRSF7, SRSF8, SRSF9, SSB, SSBP1, SSRP1, STATH, STAU1, STEEP1, STIP1, SUB1, SUMO2, SUPT16H, SYAP1, SYNCRIP, TAF1A, TAF1B, TAF1C, TAF1D, TAF2, TAGLN2, TALDO1, TARDBP, TBC1D4, TBCA, TCERG1, TCOF1, TCP1, TECR, TFAM, THOC1, THOC2, THOC3, THOC5, THOC6, THRAP3, TJP1, TJP2, TKT, TMA16, TMA7, TMPO, TMSB10, TOP1, TOPORS, TP53, TP53BP1, TPD52, TPI1, TPM3, TRA2A, TRA2B, TRIM28, TRIM32, TRIM41, TRMT112, TSPYL2, TSR1, TUBA3C, TUBA4A, TUBB, TUBB4B, TUBB8, TXLNA, TXN, U2AF1, U2AF2, U2SURP, UBA1, UBR4, UBR5, UBTF, UPF1, UPF3B, USP39, USP9Y, VANGL1, VCL, VCP, VDAC2, WARS1, WDR33, WDR5, WTAP, XAB2, XRCC5, XRCC6, XRN2, YARS1, YBX1, YBX3, YTHDC1, YWHAB, YWHAE, YWHAG, YWHAQ, YWHAZ, ZC3H11A, ZC3H14, ZC3H15, ZC3H18, ZC3HAV1, ZC3HAV1L, ZCCHC17, ZCCHC3, ZCCHC8, ZMAT2, ZNF326, ZNF706, ZNF830, ZRANB2

Column: 41467_2024_55469_MOESM4_ESM.xlsx-Phosphoproteomics-Gene_names
Genes (340): ABCF1, ACIN1, ACLY, AFF4, AGGF1, AKAP11, AKAP17A, AMER1, AMPD2, ANAPC1, ANAPC2, ANAPC4, ANKRD53, ANP32A, AP3D1, AP5M1, APC, ARGLU1, ARHGDIA, ATXN2L, BAG4, BCL9L, BCLAF1, BCR, BORA, BRIP1, BUD13, C1orf35, C1orf52, C2CD5, C9orf78, CAAP1, CAD, CANX, CAP1, CASC3, CCDC6, CCDC86, CCDC97, CCHCR1, CCNL1, CCNL2, CCSER2, CD2AP, CDC16, CDC20, CDC23, CDC27, CDC40, CDC5L, CDK11A, CDK12, CDK3, CHD1, CHERP, CHTOP, CLASRP, CLK1, CLK2, CLK3, CLK4, CNBD1, COPB2, CRKL, CSNK1E, CSNK2B, CTPS1, CTTN, CWF19L2, CXXC1, DAP, DCAF1, DCAF5, DCTN3, DDX17, DDX21, DDX41, DGCR8, DHX57, DHX9, DNAH7, DPM1, DYRK1A, DYRK3, EEF1D, EIF2A, EIF2S2, EIF3B, EIF3G, EIF4A3, EIF4B, EIF4G1, EIF5B, EMD, ENTR1, EPS8L1, ERBIN, ESF1, FAM133B, FAM53C, FAM76B, FAT2, FGF8, FIP1L1, FYTTD1, G3BP1, GJA1, GNL1, GOLGA4, GPALPP1, GPATCH8, GYS1, H1-4, HACL1, HDAC6, HDGF, HMGA2, HMGCS1, HNRNPA1, HNRNPA1L2, HNRNPA3, HNRNPC, HNRNPD, HNRNPK, HNRNPU, HNRNPUL2, HSP90AA1, HSP90AB1, HSPA1A, HSPA8, HSPH1, HTATSF1, HUWE1, IGF2BP1, ILF3, IRS4, IWS1, JADE3, KAT7, KHSRP, KIF2A, KPNA2, LARP1, LARP4, LARP4B, LARP7, LBR, LEO1, LSM14A, LTBP4, MAP1B, MAP4, MARCKS, MARCKSL1, MAST3, MDC1, MED1, MED15, MEPCE, MISP, MKX, MOV10, MTDH, MTMR3, MYBBP1A, MYCBP2, NAP1L1, NCBP3, NDE1, NFATC3, NFATC4, NKAP, NKTR, NPM1, NSFL1C, NUCKS1, NUCLEOLIN, NUFIP2, NUSAP1, OBI1, OGFR, PABPN1, PARP1, PATJ, PCBP1, PCBP2, PGRMC1, PHF6, PHRF1, PNN, POLDIP3, POLR1G, PPHLN1, PPIG, PPIL4, PPP1CA, PPP1CC, PPP1R10, PPP1R11, PPP1R2, PPP1R2B, PPP1R7, PPP1R8, PRKAR1A, PRKD1, PRKD3, PRP4K, PRPF38B, PRPF40A, PRPSAP2, PRRC2A, PRRC2C, PSMD1, PURB, RAD23B, RALY, RAVER1, RBBP6, RBM15, RBM17, RBM26, RBM39, RBM8A, RBMX2, RBMXL1, RPL14, RPL23A, RPL4, RPS3, RPS6, RPS8, RRP1B, RSBN1L, RSL1D1, RSRC2, RTN4, SAP30BP, SART1, SCAF1, SCRIB, SDE2, SEC16A, SEC24B, SEC61B, SETD1A, SETD1B, SF3A1, SF3B1, SGTA, SIRT1, SLC25A20, SLTM, SLU7, SLX4, SNIP1, SNRNP200, SNRNP70, SNRPA1, SNW1, SON, SPAG9, SPRYD4, SRPK1, SRRM1, SRRM2, SRRT, SRSF10, SRSF11, SRSF2, SRSF3, SRSF4, SRSF5, SRSF6, SRSF7, SRSF8, SRSF9, SSB, SSRP1, STMN1, SVEP1, SZRD1, TAF1D, TAGAP, TBC1D4, TBCC, TCOF1, TEX264, THOC2, THRAP3, TICRR, TJP1, TJP2, TM4SF19, TMEM132D, TMPO, TMTC1, TNFSF12, TNIK, TOPORS, TOX4, TP53, TP53BP1, TPI1, TRA2A, TRA2B, TRIM28, TRIM41, TTC28, U2AF2, U2SURP, UBAP2L, UBR4, UBR5, USP25, USP34, USP42, USP48, VIRMA, VRK3, WDR33, WDR77, WRNIP1, XRN2, YBX1, YBX3, YRDC, YTHDC1, ZC3H11A, ZC3H11B, ZC3H13, ZC3H14, ZC3H18, ZC3H4, ZC3HAV1, ZCCHC17, ZNF462, ZNF532, ZNF761, ZNF875, ZRANB2

Column: 41467_2024_55469_MOESM5_ESM.xlsx-speckles_lm_residual_correction-gene_name
Genes (1255): ABCA2, ABCA3, ABCA5, ABCC1, ABCC8, ABLIM1, ABR, ABTB1, ACAD9, ACCS, ACLY, ACP5, ACP6, ACSF3, ACSL1, ACTC1, ACTN1, ACTN2, ACTR1A, ADAM15, ADAM19, ADAM8, ADAMTS10, ADAMTS8, ADAT2, ADCK2, ADCY3, ADD2, ADGRB2, ADGRG5, ADIPOR1, ADSL, AEBP1, AFAP1L1, AFAP1L2, AGAP6, AGAP9, AGBL5, AGER, AGPAT2, AK2, AKT1, ALDH1B1, ALDH4A1, ALG8, ALKBH5, AMFR, AMZ1, ANKLE1, ANKRD10, ANKRD27, ANKRD35, ANKRD36, ANKRD36B, ANKRD36C, ANKRD39, ANKRD52, ANKS1A, ANKS3, ANO1, ANTXR1, ANXA11, AOC2, AP1B1, AP2B1, AP2M1, AP3D1, AP5S1, APBB3, APC2, APCDD1L, ARC, ARF1, ARF3, ARFRP1, ARHGAP23, ARHGEF10, ARHGEF18, ARHGEF6, ARID3A, ARK2C, ARL10, ARL14EP, ARL8A, ARSB, ARSG, ASS1, ASTN1, ATCAY, ATF5, ATG13, ATG16L2, ATP13A2, ATP2A3, ATP5MC1, ATP5MF, ATP5MG, ATP5PO, ATP6V0E2, ATP8B1, ATP8B2, ATXN1, AVIL, AXL, AZIN2, B3GNT7, B4GALT2, B4GALT5, BACE2, BACH2, BAG6, BAK1, BAP1, BBIP1, BBS1, BCKDK, BCL11A, BCL2L1, BCL2L13, BCR, BLACAT1, BLCAP, BLTP2, BMERB1, BOK, BOP1, BRD3OS, BRINP1, BRMS1, BSCL2, BTBD2, C13orf46, C15orf40, C1QTNF6, C1orf115, C1orf50, C21orf58, C2CD2L, C2orf92, C6orf141, C6orf89, C8orf34, CABIN1, CABLES2, CACNA2D2, CACNB3, CACNG8, CALCOCO2, CALCR, CALM3, CAP1, CAPN1, CAPN13, CAPN6, CAPRIN2, CARD11, CARF, CARM1, CASTOR2, CASZ1, CATSPER2, CATSPERG, CAVIN1, CBX5, CCAR2, CCDC106, CCDC125, CCDC136, CCDC142, CCDC144A, CCDC157, CCDC180, CCDC32, CCDC33, CCDC69, CCDC85C, CCND1, CCNF, CCNI, CD101, CD276, CD74, CD82, CDC42, CDC42EP4, CDC50B, CDCP1, CDH26, CDIPT, CDR2L, CDS2, CDT1, CENATAC, CEP63, CERCAM, CERK, CERS1, CES3, CFAP119, CFAP251, CFAP263, CFAP298-TCP10L, CFAP74, CFLAR, CHGA, CHLSN, CHP1, CHPF2, CHRDL1, CHRNA3, CHRNB2, CHST8, CIB2, CISH, CLDN19, CLDN4, CLEC2D, CLGN, CLHC1, CLIP2, CLMN, CLN6, CLPTM1L, CMC2, CNN1, CNN2, CNNM4, CNPY2, CNTNAP3B, COA8, COBL, COL13A1, COL17A1, COL6A2, COLEC12, COLGALT1, COLQ, COMMD4, COPG1, COQ4, COQ6, CORO2A, COTL1, COX11, COX19, COX6A1, CREB5, CRELD1, CRMP1, CRTC1, CRYZL1, CSKMT, CSNK1G2, CTNND1, CTSB, CYB561, CYFIP2, CYP2B6, CYP46A1, CYP4V2, CYTH2, CZIB, D2HGDH, DACT3, DAP, DAPK2, DAXX, DBF4B, DBN1, DCAF11, DCAF7, DCAF8, DDAH1, DDR1, DDT, DDTL, DDX39B, DDX54, DECR2, DERL3, DES, DEXI, DGKI, DHCR24, DHPS, DHRS1, DHRS11, DHX37, DIABLO, DIRAS1, DLGAP2, DLGAP3, DLL1, DMAP1, DMKN, DNAAF5, DNAH5, DNAH7, DNAJC30, DNAJC5, DNASE2, DNHD1, DNM1, DOK3, DPY19L2, DPYSL2, DPYSL4, DPYSL5, DRC9, DTX4, DYNLT1, DYRK4, DYSF, EAF1, ECE1, ECHDC2, EEF1A2, EEF1AKMT2, EEF2, EFCAB6, EFHD2, EGLN2, EHD1, EHMT1, EHMT2, EI24, EIF2AK4, EIF4A1, EIF4B, EIF4EBP2, ELK1, ELN, ELOB, ELOC, EMP2, ENDOV, ENOSF1, ENTPD7, EPB41L1, EPB41L3, EPHB1, EPHB2, EPHB4, EPHB6, EPN1, ERBB2, ERCC2, ERLIN1, ERLIN2, ERV3-1, ERVH48-1, ERVK3-1, ESPN, ETNK2, ETV6, EVI5L, EXOG, EXOSC1, EZH1, F8A1, F8A2, F8A3, FADS1, FADS2, FAM107B, FAM110C, FAM171A1, FAM20B, FAM219B, FAM221A, FAM227A, FAM234A, FANCA, FANCL, FASN, FBLN2, FBXL16, FBXO25, FER1L5, FGD1, FGFR4, FGFRL1, FGGY, FHAD1, FKBP4, FKBP8, FKBP9, FLII, FLNA, FLNC, FLOT2, FMNL1, FNDC10, FOXM1, FOXP1, FRMPD2, FSCN1, FSD1L, FURIN, FZD9, GAA, GABBR1, GABRA5, GABRE, GALNT10, GALNT2, GALT, GARNL3, GAS6, GAS7, GASK1A, GATAD2A, GDAP1L1, GDE1, GEN1, GGTLC2, GHDC, GIPC3, GIT1, GLB1L3, GLS2, GLTP, GLYCTK, GNA11, GNAI2, GNAL, GNAZ, GNB1, GNB2, GNB3, GNG12, GOLGA8K, GOSR2, GOT2, GPC1, GPI, GPR107, GPR176, GPR78, GPRC5B, GPRIN2, GPT2, GREM1, GRIA1, GRID2IP, GRIN2B, GRM2, GRWD1, GSDMB, GSR, GSTO2, GSTZ1, GTF2E1, GTF2IRD2, GTF2IRD2B, GUCD1, GVQW3, HCN3, HDAC5, HDAC8, HDGF, HDHD2, HDLBP, HEMK1, HEMK2, HINT1, HIP1, HIP1R, HIRA, HMGA1, HNRNPUL1, HOMER2, HSF2BP, HSPA12A, HTR3A, HTRA3, HYOU1, HYPK, ICAM1, ICMT, IDH2, IDO1, IFT27, IGDCC3, IGFBP4, IGFBPL1, IGLON5, IGSF21, IL17RB, IL17RD, IL18BP, IL6R, ILRUN, INA, INHBA, INKA2, INPP5A, INTS1, IRAK1, IRF2, IRF4, IRS4, ISG20, ITFG2, ITGA3, ITGA5, ITGAE, ITGB4, ITGB5, ITM2C, ITPA, ITPK1, ITPR3, JAG2, JAKMIP3, JDP2, JMJD4, JPH3, KATNBL1, KCNAB2, KCNC3, KCNC4, KCNG1, KCNH2, KCNMB3, KCNN1, KCNQ1, KCNS1, KCTD13, KCTD5, KCTD7, KDM4B, KDM8, KHSRP, KIAA0930, KIAA1191, KIAA1614, KIF1C, KIF3C, KIF9, KLC1, KLC3, KPNA6, KRABD2, KRT7, KRTCAP2, L1CAM, L3HYPDH, L3MBTL1, LARGE2, LARP6, LASP1, LBH, LBHD1, LCK, LDHB, LEFTY2, LETM1, LETMD1, LGI4, LHFPL6, LIF, LIMK1, LIN28A, LINGO1, LLGL1, LLGL2, LMNB2, LMO3, LOC102724023, LONP1, LOXL2, LPCAT1, LRGUK, LRP3, LRP5, LRRC20, LRRC59, LRRC8A, LTB4R, LTO1, LYN, LYRM1, LZTR1, MAD1L1, MAF1, MAGOHB, MAN1A1, MAN2C1, MANSC1, MAP3K8, MAP7, MAP7D1, MAPK13, MAPK8IP1, MAPK8IP2, MAPKAPK3, MARCHF8, MARK4, MAT1A, MATCAP1, MATK, MATN2, MATR3, MAZ, MBTPS1, MCEE, MCF2L2, MCFD2, MCM2, MCRIP2, MCTS1, MDFI, MED16, MED17, MED24, METTL22, METTL23, MEX3D, MFAP4, MGAT1, MGST3, MICALL1, MIEF1, MIMS2, MKNK2, MLEC, MLYCD, MMP11, MMP17, MMP24, MNMIP1, MNS1, MOK, MORN1, MPP2, MPP3, MPV17, MPZL1, MRGBP, MRM1, MRNIP, MRPL27, MRPL38, MRPL52, MRPS11, MRPS25, MSANTD2, MSN, MT-ND6, MTHFSD, MTM1, MTMR11, MTOR, MUTYH, MYADM, MYBL2, MYBPC2, MYCBPAP, MYH14, MYL5, MYO1C, MYO5B, MYORG, MYOZ3, MZF1, NABP2, NACC1, NACC2, NAGK, NAPEPLD, NBPF1, NBPF10, NCAN, NCAPD2, NCK2, NCS1, NDRG3, NDUFA11, NDUFA9, NDUFAF5, NDUFAF6, NDUFB1, NDUFB8, NDUFB9, NDUFS8, NDUFV2, NECTIN2, NEFL, NEIL1, NEK10, NF2, NFIA, NHERF2, NIBAN2, NIPSNAP1, NKAIN1, NKIRAS1, NMNAT3, NNAT, NOC2L, NODAL, NOTCH2NLA, NOTCH2NLC, NPAS2, NPEPL1, NPIPB11, NPIPB12, NPIPB13, NPIPB2, NPIPB3, NPIPB4, NPIPB5, NPIPB8, NPL, NPTXR, NR6A1, NRBP1, NRBP2, NRXN3, NSD2, NSG1, NSUN4, NTPCR, NUCB1, NUDT4B, NUDT6, NUP62, NUTM2B, NUTM2D, NUTM2E, NXN, OAS3, ODAD4, OGDH, OGG1, OGT, OLFM2, OLFML2A, ONECUT1, OPA3, OPN3, ORMDL2, OSGEP, P4HB, P4HTM, PACS2, PACSIN1, PAK4, PALD1, PALM, PANX2, PAPSS2, PAQR8, PARP11, PCBD2, PCDHA6, PCDHGA11, PCDHGA6, PCID2, PCOLCE2, PCYT1B, PDCD6, PDIK1L, PDLIM2, PDRG1, PDSS1, PDZD4, PDZRN3, PEA15, PEG10, PFDN5, PFKL, PGA5, PGAM5, PGAP4, PGAP6, PHC1, PHC3, PHYHIP, PHYKPL, PIAS4, PIEZO1, PIGG, PIK3AP1, PIK3R5, PILRB, PINLYP, PITPNM1, PKD1L2, PKN1, PKP3, PLCB3, PLCD3, PLCXD2, PLEKHA2, PLGLB1, PLIN3, PLOD1, PLPPR2, PLPPR3, PLPPR4, PLXNA1, PLXNB2, PLXND1, PNPLA6, PODXL2, POLDIP2, POLG2, POLH, POLM, POLR2J2, POLR2J3, PON2, POU5F1B, PPARD, PPFIA4, PPIC, PPIH, PPM1G, PPM1H, PPP1R16B, PPP1R17, PPP1R1B, PPP1R3E, PPP1R3F, PPP6R1, PRELID3A, PREX1, PRKAR2A, PRKCB, PRKRA, PRMT8, PROB1, PROCA1, PROS1, PRR3, PRR7, PSEN2, PSKH1, PSMG4, PTBP1, PTDSS1, PTGIS, PTGR2, PTGR3, PTPA, PTPN11, PTPRA, PTPRF, PTPRN2, PTPRS, PTPRU, PTRH2, PXDN, PYCR1, PYROXD2, RAB11FIP3, RAB11FIP4, RAB15, RAB31, RAB3A, RAB3C, RAB3D, RAB8A, RABAC1, RABL6, RAE1, RALB, RALBP1, RAP1GAP, RAPGEF1, RAPGEF3, RARG, RASL10B, RASSF1, RASSF2, RBFOX3, RBM10, RBM15B, RBM4, RBX1, RCOR3, REEP2, REEP6, RELL1, RETREG3, RFFL, RFLNB, RFX1, RHOF, RIMS4, RINL, RIPK4, RNASEH2B, RNASEH2C, RNASET2, RNF10, RNF144A, RNF157, RNF185, RNF187, RNF26, RNFT2, RNPEPL1, ROBO1, ROR2, RP1L1, RPAIN, RPL36A, RPL37, RPS10, RPS17, RPS2, RPS29, RPS6KA2, RPS6KA5, RPS6KL1, RRAGB, RSKR, RTN2, RTN4R, S1PR2, SACK1E, SAE1, SAMD1, SAMD4A, SARDH, SBF1, SCAP, SCARA3, SCD, SCGB3A2, SCLY, SCN1A, SCRIB, SCRN1, SDC3, SDE2, SDF2L1, SDHA, SEC14L2, SELENON, SELENOW, SEMA6B, SENP3, SEPSECS, SEPTIN3, SEPTIN9, SERHL2, SERINC5, SETD6, SF3A1, SF3B2, SFRP1, SGIP1, SGPL1, SH2B2, SH2B3, SH3GL1, SH3YL1, SHISA5, SIAH2, SIPA1, SIRT3, SIVA1, SKIC8, SLC10A3, SLC1A6, SLC22A5, SLC25A16, SLC25A18, SLC25A23, SLC25A26, SLC25A27, SLC27A4, SLC29A4, SLC2A11, SLC31A1, SLC35A4, SLC35F1, SLC35F6, SLC35G2, SLC39A14, SLC43A2, SLC4A2, SLC6A6, SLC6A8, SLC7A5, SMAD6, SMARCA4, SMARCD2, SMARCE1, SMG5, SMIM7, SMO, SMYD2, SNAP25, SNAPC2, SNN, SNRNP35, SNTA1, SNX14, SNX22, SORBS3, SOX5, SPATA24, SPDYE2, SPDYE2B, SPDYE6, SPIN1, SPIN2A, SPIRE1, SPMIP5, SPOCD1, SPRED3, SPRING1, SPRYD4, SPSB4, SREBF2, SRF, SRRM4, SSH3, SSRP1, ST14, ST3GAL3, ST3GAL5, ST3GAL6, ST6GAL1, ST7L, STAG3, STAT5A, STAU1, STC1, STEAP3, STK39, STK40, STMN3, STRADA, STX1A, SULF2, SULT1C2, SULT4A1, SURF4, SYN1, SYS1, SYT11, SYT12, SYT13, SYT15B, SYT2, SYT3, SYT9, SZRD1, TADA3, TAF10, TAFA5, TAP1, TAPBP, TBC1D1, TBC1D10A, TBC1D14, TBC1D3, TBC1D3B, TBC1D3C, TBC1D3D, TBC1D3E, TBC1D3F, TBC1D3G, TBC1D3H, TBC1D3I, TBC1D3K, TBC1D9B, TBCEL, TBL1X, TBXAS1, TCF3, TCP11L2, TCTN2, TEAD4, TEDC1, TEFM, TEK, TEP1, TES, TGFA, TGFB1, THAP11, THAP3, THAP4, THBS3, THEM6, THRA, THRB, TIE1, TIGD1, TIMM23B, TIMP2, TIMP3, TJP2, TJP3, TM2D1, TMBIM6, TMC6, TMED8, TMEM106A, TMEM107, TMEM115, TMEM126B, TMEM138, TMEM164, TMEM175, TMEM218, TMEM234, TMEM62, TMEM80, TMUB1, TNFRSF21, TNIP1, TP53, TP53I11, TRAF1, TRAF3, TRAF5, TRAF7, TRAM2, TRAPPC4, TRIB3, TRIM14, TRIM52, TRIM66, TRIM74, TRMT44, TRMU, TRNAU1AP, TSEN2, TSPAN11, TSPAN12, TSPAN15, TSPAN18, TSPAN33, TSPAN9, TTC12, TTC21A, TTLL12, TTLL3, TTYH3, TUBB4A, TUNAR, TVP23B, TVP23C, TYRO3, UBAP1, UBAP1L, UBE2L6, UBE3D, UBL4A, UFD1, UNC5A, UNC5B, UPP1, UQCC2, USE1, USH1C, USP18, USP22, USP3, USP49, VAMP1, VANGL1, VARS1, VAT1, VAV2, VWDE, WASF2, WASF3, WBP1L, WDR27, WDR73, WDR83, WDTC1, WHR1, WNT3, WNT5A, XDH, XKR7, XNDC1N, XPO6, XRCC2, XYLB, YBX1, YJEFN3, YWHAE, YWHAG, ZBED8, ZBTB46, ZBTB47, ZBTB48, ZC3H7B, ZDHHC11, ZDHHC11B, ZDHHC18, ZDHHC5, ZFAND3, ZKSCAN7, ZMAT5, ZNF135, ZNF169, ZNF17, ZNF185, ZNF221, ZNF224, ZNF23, ZNF235, ZNF26, ZNF280D, ZNF283, ZNF316, ZNF324B, ZNF418, ZNF419, ZNF423, ZNF469, ZNF493, ZNF514, ZNF517, ZNF519, ZNF529, ZNF559, ZNF573, ZNF576, ZNF577, ZNF586, ZNF606, ZNF695, ZNF70, ZNF700, ZNF701, ZNF75A, ZNF773, ZNF774, ZNF777, ZNF785, ZNF787, ZNF789, ZNF79, ZNF790, ZNF841, ZNF852, ZNF862, ZNF891, ZNHIT1, ZSCAN20, ZSCAN23, ZSCAN9

Column: 41467_2024_55469_MOESM7_ESM.xlsx-supplementary_data_5-gene_name
Genes (169): ABHD11, AKR1B1, AMOTL2, ANKRD10, ARID5B, ARL8A, ARMC10, ARMCX6, ASAP2, ASB6, ATAD2, ATF4, ATP7A, BBS7, BCL11B, BMPR1B, BUB1B, C11orf58, C1QTNF4, CALCOCO2, CARD11, CARS1, CBL, CCDC102A, CCDC136, CCDC137, CCDC32, CCDC86, CD63, CHD1L, CHST10, CLCN4, CLDN12, COX15, COX20, CPSF6, CRELD1, CXCL12, DAP3, DDX17, DEXI, DGAT1, DHRS11, DLGAP4, DMAC2L, DPH2, DUSP22, DVL1, EPM2AIP1, EPPK1, ERC1, EXOSC1, FAHD2A, FBLL1, FBXO25, FLYWCH1, FOS, FOXA3, GDF11, GINS2, GLUL, GMEB2, H2AC25, H2BC11, H2BC26, HAX1, HDAC5, HIP1R, HIRA, HLA-DQB1, HLA-F, HP1BP3, HSPB1, HTRA3, HYLS1, IFT122, IRF2BP1, IRS4, ISYNA1, ITSN1, KCTD8, KIDINS220, KIF2C, KMT2D, KNSTRN, LARP1B, LRIG2, LYSMD4, MACROH2A2, MAP10, MARK3, MCRS1, MED10, METTL8, MICA, MPDZ, MSANTD2, MYH14, MYOZ3, NECTIN1, NUDT17, NUDT2, NUMB, NUP133, ONECUT1, OSBPL10, PCDHB2, PHGDH, PKN1, POLD3, POU5F1, POU5F2, PREX1, PRPS2, PRRG1, PXMP4, RASL11A, RASSF7, RBM25, RBMS2, RCE1, RELL1, RND1, RPAIN, RPL14, RPRD1B, RPS9, RTL8C, SDF2L1, SEC61G, SERAC1, SIAE, SLC15A4, SLC25A24, SLC25A29, SNAI1, SORD, SOX5, SPATA33, SPATC1L, SPTBN1, TIGD1, TIMM44, TMEM106A, TMEM64, TMEM68, TRAF5, TRAF6, TRERF1, TRIB1, TTC13, UBE2G2, UNC13B, WASHC5, WBP4, WDR70, YJU2, ZNF133, ZNF26, ZNF280B, ZNF654, ZNF691, ZNF785, ZNF852, ZNF90, ZNRF3, ZPR1, ZSCAN30, ZSCAN31
